Source: Rummagene, which extracts columns of genes from supplementary tables. Genes are given as human symbols even where the study used another organism, and not in the table's order.

Genes (6): C2, C3, C4A, C5, C7, TBL1XR1
Column: ol6c03819_si_002.pdf-40-C1

Genes (6): C12orf57, C5, C6, C9, PLAC8, SUPT20H
Column: ol6c03819_si_002.pdf-40-C5

Genes (6): C12orf57, C2, C3, C4A, C5, C6
Column: ol6c03819_si_002.pdf-41-C16

Genes (7): C2, C3, C4A, C5, C6, C7, C9
Column: ol6c03819_si_002.pdf-41-O6

Genes (8): C12orf57, C2, C3, C4A, C5, C6, C7, C9
Column: ol6c03819_si_002.pdf-41-C19

Paper: PMC13711632
